Paper: PMC3947369
Gene lists read by software from the paper's tables and supplementary files (Rummagene). Names were converted to human gene symbols, whatever the organism studied; row order is not kept.

Column: v1.xml-Table_2-Gene
Genes (25): SCN10A, KCNJ12, KCNN3, CACNA1C, KCNE1, CACNA2D2, KCNQ1, NPPB, GSK3B, LRIT3, KCNAB1, ANK2, KCNA5, KCNIP2, SCN2B, TTR, SCN5A, ZFHX3, MYH6, HCN4, NPPA, KCNJ5, KCNJ4, CASQ2, NKX2-5
